Paper: PMC13724275 (part 1 of 2)
Gene lists read by software from the paper's tables and supplementary files (Rummagene). Names were converted to human gene symbols, whatever the organism studied; row order is not kept.

Column: 41593_2026_2427_MOESM6_ESM.xlsx-all_PSMs-Gene
Genes (652): AARS1, ABCB11, ABCB4, ABCG1, ABI3, ABL1, ABL2, ABLIM1, ABRAXAS2, ACAP1, ACAT1, ACLY, ACP2, ACSL1, ACTBL2, ACTG1, ACTR2, ADAM10, ADGRE5, ADK, AGFG1, AHCTF1, AIMP1, AK6, AKAP12, ALB, ALDH2, ALDH6A1, ALDOA, ALDOC, ALG10B, ALOX5AP, AMPD2, ANAPC2, ANKRD13D, ANKRD17, ANKRD44, ANP32B, ANXA1, ANXA2, AP1G1, AP2A1, AP2B1, AP3B1, AP5Z1, AQP3, ARHGAP21, ARHGAP24, ARHGAP9, ARHGEF6, ARID2, ARL6IP1, ARPC2, ASH1L, ASPRV1, ATG14, ATP5F1A, ATP5F1B, ATP5F1D, ATP5PD, ATP5PF, ATP6V0C, ATP6V1F, ATR, ATXN10, B2M, BABAM2, BASP1, BAX, BCAS1, BCCIP, BLMH, BLTP3B, BMP5, BOD1L1, BOP1, BSCL2, BTAF1, C12orf57, C1QB, C2CD5, CAMK1D, CAPZA1, CARD9, CARS1, CASP6, CASP8AP2, CAST, CBLN1, CBLN4, CCAR1, CCNA2, CCNL1, CCNT1, CCR7, CCS, CCT7, CCT8, CD38, CD74, CDK2, CDKN1B, CDYL2, CFL1, CHD1L, CHD8, CHEK1, CHMP4B, CHRAC1, CIAO2B, CIAO3, CKB, CLCA1, CLDN11, CLINT1, CLTA, CLTB, CLTC, CNOT1, CNOT4, COG5, COL18A1, COL1A1, COL1A2, COL27A1, COL2A1, COL3A1, COL5A3, COP1, COPB1, COPG2, COX5A, COX6A1, COX6B1, COX7A2, COX7C, COXFA4, CPLX1, CPLX2, CROT, CRYBG1, CSF1R, CTNNB1, CUL3, CUL9, CUX1, DAB2IP, DAPL1, DCAF1, DCAF15, DCAKD, DCPH1, DDOST, DDX31, DDX6, DENND2D, DGKH, DHX16, DHX9, DNAJB11, DNAJC17, DNAJC3, DNAJC5, DNMT1, DOCK2, DPY19L3, DPY19L4, DPYSL2, DRG1, DRG2, DSC1, DSG2, DSP, DTD1, DTNBP1, DTX2, DUSP4, DYNC1H1, DYNC2H1, ECI2, EEF1A1, EEF2, EFR3A, EIF2AK1, EIF2B3, EIF3A, EIF3I, EIF3L, EIF5A, ELAVL1, ELF4, ELL2, ELMOD2, ELP2, EMB, ENO1, EPAS1, EPN2, ERBIN, ERGIC3, ESYT2, EVI5, EXT2, FAM107B, FAM91A1, FASN, FBXL5, FBXO33, FBXO38, FCER2, FDFT1, FEM1C, FES, FHOD1, FIS1, FLII, FMNL1, FNTB, FOXP1, FTL, GAP43, GCC2, GCN1, GDE1, GFUS, GLMP, GLUL, GLYR1, GMEB2, GPATCH8, GPCPD1, GPR180, GPR88, GSS, GTF2E2, GTF2H5, GTF3C6, GTPBP4, H1-1, H1-2, HAUS3, HBS1L, HCFC1, HECTD1, HELB, HELZ, HIF1AN, HIPK1, HIRA, HMGCR, HMOX1, HNRNPA1, HNRNPA3, HNRNPC, HNRNPK, HNRNPU, HSD17B11, HSP90AB1, HSP90B1, HSPA5, HSPA8, HSPD1, IDE, IGF1R, IKBKE, IMPDH2, INPP1, IPO4, IPO7, IQGAP1, IRF2BP2, ISL1, ITGAX, JUND, KCNH8, KCTD20, KDM2B, KDM7A, KIAA1217, KIF15, KIF20B, KIF23, KIZ, KLHL24, KLHL6, KLK9, KMT2A, KPNB1, KRT1, KRT10, KRT12, KRT13, KRT14, KRT17, KRT2, KRT24, KRT25, KRT27, KRT28, KRT4, KRT5, KRT6A, KRT76, KRT77, KRT79, KRT8, KRT84, KRT9, LCP2, LDHA, LGALS7, LLGL1, LONP2, LRPPRC, LSP1, LY6D, MACF1, MADD, MAFB, MAG, MAP2, MAP4, MAP6, MAPK1, MAPK3, MARCKS, MARS1, MAST4, MBP, MCU, MDH2, MECR, MED27, MERTK, METTL14, MIF, MNMIP1, MOG, MRPL9, MRPS14, MSL2, MSN, MT-CO1, MT-ND4, MTA2, MTMR1, MTMR6, MVB12B, MVD, MYH9, MYL12B, MYL9, NAE1, NAPSA, NCF1, NCF2, NDUFB11, NDUFS5, NEFL, NEFM, NFAM1, NFIX, NFKB2, NGLY1, NIBAN1, NIBAN2, NOL11, NOMO1, NOP56, NOSIP, NOVA1, NPC1, NPHP3, NPM1, NPRL3, NSD1, NSD3, NSUN4, NT5C3A, NUCLEOLIN, NUMA1, NUP155, NUP35, OGDH, OGG1, OPLAH, P2RX4, PABPC1, PAN2, PARK7, PARP14, PCID2, PCM1, PCNA, PDCD10, PDCD11, PDCD6IP, PDHA2, PDIA3, PDIA4, PFN1, PGGHG, PGK1, PHF12, PHF3, PHGDH, PICALM, PIK3AP1, PIK3CA, PIP4K2C, PJA2, PKM, PKP3, PLCE1, PLCG2, PLP1, PNKP, PNP, PNRC1, POC5, POLR1H, POLR2A, POLR2B, POU2AF1, PPIA, PPIE, PPIH, PPM1J, PPP1R7, PPP1R9A, PPP2R1A, PPP2R1B, PREB, PRKCD, PRKDC, PRKRA, PROM1, PRPF19, PRPF6, PRRC2C, PSAP, PSMA5, PSMB8, PSMB9, PSMD1, PSMD2, PTCD2, PTGS1, PTPN6, PTPRB, PTPRZ1, PTX3, PWP2, PXK, PYGL, PYGM, QTMAN, RAB44, RAB5A, RAB5B, RABAC1, RASGRP2, RASGRP3, RAVER1, RBBP4, RBM47, RHOH, RIC8A, RIOX2, RMND5A, RNASEK, RNF103, RNF167, RNF40, RNFT1, RPA1, RPL13A, RPL15, RPL23A, RPL27, RPL31, RPL4, RPLP0, RPLP1, RPLP2, RPS10, RPS15A, RPS17, RPS19, RPS25, RPS26, RPS5, RPS7, RRBP1, RRM1, RRN3, RRP9, RTF2, RTN4, SAE1, SAP130, SBF1, SBNO2, SCAF8, SCARB2, SCN2A, SDC4, SEC24B, SEH1L, SEL1L, SENP6, SERPINB5, SETD2, SF3A1, SF3B1, SFN, SGK3, SH3BGRL, SH3BP1, SH3BP5L, SHTN1, SIN3B, SIX5, SLC11A1, SLC24A5, SLC29A1, SLC38A10, SLC38A2, SLC6A3, SLCO1C1, SMAD4, SMARCA2, SMC3, SNAP91, SNCA, SNCB, SNRNP200, SNX14, SP110, SP2, SP4, SP8, SPTA1, SPTAN1, SPTBN1, SREBF2, SRPK1, SRSF3, SSRP1, SSU72, ST3GAL4, STAT3, STAT4, STK11IP, STK24, STT3A, STT3B, SURF4, SYN1, SYN2, SYP, TAB2, TAGLN2, TALDO1, TBC1D15, TBK1, TBXAS1, TCP11L2, TFRC, TGFBI, THOC5, TIMM13, TLN1, TLN2, TLR7, TMEM131L, TMEM147, TMEM167A, TMEM243, TMEM33, TMEM82, TMOD1, TMSB4X, TNFRSF1B, TNRC18, TNS1, TOMM6, TONSL, TOP2B, TPI1, TRAP1, TRAPPC12, TRAPPC3, TREM2, TRIM26, TRIM32, TRIM56, TRIOBP, TRMT2A, TRRAP, TSC22D2, TSR1, TTC12, TTI1, TUBB, TUBB6, TUT7, TXNL1, UBE3C, UBR2, UBR4, UBXN1, UNC119B, UNC45A, UPF1, UPF2, UQCRFS1, USP24, VAT1, VAV3, VDAC1, VIRMA, VPS13A, VPS13B, VPS16, VPS26A, VPS33B, VPS51, VPS8, VTN, VWA5A, WASHC3, WASHC4, WDFY4, WDTC1, WIPI2, WNK1, WSCD2, XPO1, YTHDF1, YWHAE, YWHAG, ZC3H15, ZDHHC6, ZFR, ZMYM2, ZNF112, ZNF24, ZNF292, ZSWIM6, ZSWIM8, ZW10

Column: 41593_2026_2427_MOESM6_ESM.xlsx-All_Peptides_8-11-Gene
Genes (1215): AAK1, AARS1, ABCC9, ABCD1, ABCG1, ABI3, ABL2, ABLIM1, ABRAXAS2, ACACB, ACAP1, ACAT1, ACLY, ACP2, ACP4, ACP7, ACSF2, ACSL1, ACTB, ACTG1, ACTR2, ACTR6, ACTR8, ADAM10, ADCK2, ADGRE5, ADGRG5, ADGRL1, ADK, AFG2B, AGAP3, AGFG1, AHCTF1, AHNAK, AIMP1, AIP, AK6, AKAP13, AKTIP, ALB, ALDH1A2, ALDH1A3, ALDH6A1, ALDOA, ALG10B, ALOX5AP, AMPD2, ANAPC2, ANKHD1, ANKRD13A, ANKRD13D, ANKRD17, ANKRD44, ANO10, ANP32A, ANP32B, ANP32E, ANXA2, ANXA7, AP1B1, AP1G1, AP2A1, AP2A2, AP2B1, AP3B1, APAF1, APCS, APPBP2, AQP4, ARG1, ARG2, ARHGAP12, ARHGAP24, ARHGAP9, ARHGEF17, ARHGEF6, ARID2, ARIH1, ARL6IP1, ARMC8, ARPC2, ARPC3, ARPC5L, ARRB2, ASCC3, ASH1L, ASPRV1, ATAD5, ATG14, ATG2B, ATG5, ATP13A1, ATP1A3, ATP5F1A, ATP5F1B, ATP5F1C, ATP5F1D, ATP5PD, ATP5PF, ATP6V0C, ATP6V1F, ATXN10, B2M, BABAM2, BACH2, BASP1, BAZ1A, BAZ2A, BBS4, BCAP31, BCAR3, BCAS1, BCCIP, BCL9, BHLHE41, BIRC6, BLMH, BLTP1, BLTP3B, BLZF1, BNIP3, BOD1L1, BOP1, BPIFB2, BRAT1, BRCA2, BSN, BTAF1, BTF3, BTF3L4, BTK, BTLA, C12orf57, C1QTNF3, C2CD5, CALR, CAMK1D, CAMSAP1, CAND1, CANX, CAP1, CAPZA1, CARD9, CARMIL2, CASP6, CASP8AP2, CAST, CASZ1, CBY1, CCAR1, CCDC125, CCDC43, CCDC87, CCDC88B, CCNA2, CCNL1, CCNT1, CCR7, CCS, CCT2, CCT3, CCT4, CCT6A, CCT6B, CCT7, CCT8, CD22, CD38, CD74, CDC37, CDC42, CDIN1, CDKN1B, CDYL2, CELF2, CEND1, CENPE, CEPT1, CFL1, CFL2, CHCHD5, CHD1L, CHD8, CHD9, CHEK1, CHERP, CHMP4B, CHPF2, CHRAC1, CIAO2B, CIAO3, CIC, CILP, CIZ1, CKAP5, CKB, CLINT1, CLIP1, CLTA, CLTB, CLTC, CMTR1, CNFN, CNOT1, CNOT4, CNOT9, CNP, COG5, COL11A1, COL13A1, COL15A1, COL18A1, COL1A1, COL1A2, COL24A1, COL2A1, COL4A1, COL4A5, COL5A1, COP1, COPA, COPB1, COPE, COPG2, CORO1A, CORO1C, COX5A, COX6A1, COX7A2, COX7C, COXFA4, CPEB1, CPLX1, CPLX2, CPLX4, CPS1, CROT, CRYBG1, CSDE1, CSE1L, CSF1R, CTDP1, CTNNB1, CTNND1, CTSA, CTSD, CTTN, CUL2, CUL3, CUL9, CXCR2, CXCR4, CYFIP1, CYP4F3, DAB2IP, DACH2, DAPL1, DBNDD2, DCAKD, DCLRE1A, DCTN2, DDOST, DDX31, DDX46, DDX5, DDX6, DENND2D, DENND4A, DERPC, DGKD, DGKH, DGKI, DHX15, DHX9, DLAT, DLD, DLST, DMXL1, DNAJB11, DNAJC17, DNAJC3, DNAJC5, DNAJC6, DNM1, DNMT1, DOCK10, DOCK11, DOCK2, DOCK6, DOCK8, DPP3, DPY19L3, DPY19L4, DPYSL2, DRG1, DRG2, DSC1, DSC3, DSG2, DSP, DST, DTNBP1, DTX2, DUS2, DUSP1, DUSP4, DYNC1H1, DYNC2H1, DYNLRB1, ECH1, ECI2, EDEM1, EEF1A1, EEF1A2, EEF1G, EEF2, EEPD1, EFR3A, EIF2AK1, EIF2AK4, EIF2B3, EIF3A, EIF3F, EIF3G, EIF3I, EIF3L, EIF5, EIF5A, ELANE, ELAVL1, ELF2, ELF4, ELMOD2, ELP2, EMB, EML1, ENDOD1, ENO1, ENSA, EP400, EPAS1, EPN1, EPN2, ERBB2, ERBIN, ERCC6, ERGIC3, ESYT2, ETFB, ETNK1, EVL, EWSR1, EXD2, EXOC4, EXT2, EYA2, EZR, FAAP20, FABP5, FAM107B, FAM111A, FAM114A1, FAM133B, FAM20B, FAM91A1, FANCL, FASN, FBXL5, FBXO2, FBXO33, FBXO38, FCHO1, FDFT1, FEM1C, FES, FEZF2, FHIP1A, FKBP15, FLII, FLNA, FMNL1, FN1, FNTA, FNTB, FOXC1, FOXP1, FTSJ1, FXR1, FXYD1, FZD8, G2E3, GAP43, GAPDHS, GBP5, GCN1, GDE1, GDI1, GFUS, GLMP, GLUL, GLYR1, GMEB2, GNAO1, GOLGB1, GON4L, GPATCH8, GPCPD1, GPD1L, GPI, GPR174, GPR180, GSN, GTF2E2, GTF2H4, GTF2H5, GTF3C6, GTPBP1, GTPBP4, H1-1, HADH, HAL, HAUS1, HAUS3, HBS1L, HCFC1, HCLS1, HCN2, HEATR3, HECTD1, HELZ, HERC2, HERC6, HERPUD2, HEXIM1, HIF1AN, HIPK1, HIPK2, HIRA, HIVEP1, HMGCR, HMGCS2, HMOX1, HNRNPA1, HNRNPA2B1, HNRNPA3, HNRNPAB, HNRNPC, HNRNPD, HNRNPK, HNRNPL, HNRNPU, HP1BP3, HSD17B11, HSD17B8, HSP90AA1, HSP90B1, HSPA12A, HSPA5, HSPA8, HSPD1, HYOU1, IDE, IDH1, IFI30, IFNAR1, IFNGR2, IGF1R, IGSF1, IMPDH2, INA, INF2, ING1, ING2, INO80, INPP1, INTS8, IPO11, IPO4, IPO8, IQGAP1, IQGAP2, IRAK2, IRF2BP2, ITGAL, ITGAM, ITGAX, ITPRIPL1, ITSN2, JAK3, JUND, JUP, KCNK9, KCNT1, KCTD18, KCTD20, KDM2B, KDM3B, KDM6A, KDM7A, KEAP1, KIAA0513, KIF15, KIF16B, KIF2A, KLHL24, KLHL28, KLHL29, KLHL6, KLK9, KMT2A, KMT2C, KMT2D, KPNB1, KRT1, KRT10, KRT12, KRT13, KRT14, KRT15, KRT17, KRT18, KRT2, KRT24, KRT25, KRT27, KRT28, KRT4, KRT5, KRT6A, KRT71, KRT72, KRT75, KRT76, KRT77, KRT79, KRT8, KRT84, KRT9, L1CAM, LAIR1, LAMTOR1, LANCL2, LAPTM5, LASP1, LDHA, LDHB, LGALS1, LGALS7, LIG3, LLGL1, LMO7, LONP2, LPCAT2, LRATD2, LRCH3, LRCH4, LRIG2, LRPPRC, LRRC24, LRRC32, LRRC59, LRRFIP1, LSM10, LSM2, LSP1, LY6D, LYST, MACF1, MACROH2A1, MADD, MAFB, MAG, MAGT1, MALT1, MAN2A1, MAN2B1, MAP1A, MAP2K1, MAP4, MAP6, MAPK1, MAPK3, MAPRE1, MARCKS, MARK2, MARS1, MAST4, MAZ, MBP, MCM4, MCM9, MDH1, MDH2, MECR, MED23, MED27, MERTK, METAP1D, METTL14, METTL16, METTL3, MGAT4A, MGLL, MGRN1, MIA3, MIB1, MIF, MKKS, MLX, MNS1, MPHOSPH8, MRPL9, MRPS14, MSANTD2, MSI2, MSL2, MSN, MT-ND4, MTA2, MTA3, MTCL2, MTF1, MTHFR, MTMR1, MTMR12, MTMR6, MTPN, MVB12B, MVD, MYBBP1A, MYH9, MYL1, MYL11, MYL12B, MYL6, MYLIP, NACA, NADK, NAE1, NAP1L1, NAPSA, NAV1, NCALD, NCAPH2, NCBP1, NCF1, NCF2, NCKAP1, NCKAP1L, NCOR1, NCSTN, NDRG1, NDUFA1, NDUFS1, NDUFS5, NEFL, NEFM, NELFCD, NFAM1, NFIX, NFKB2, NFKBIA, NFKBIZ, NGLY1, NIBAN1, NIBAN2, NISCH, NKG7, NLRC3, NLRC5, NME2, NMT1, NMUR1, NOC2L, NOC3L, NOD1, NOL11, NOL6, NOM1, NOP10, NOP56, NOSIP, NOTCH2, NOVA1, NPAS3, NPC1, NPEPPS, NPLOC4, NPM1, NPRL2, NPRL3, NSA2, NSD1, NSD3, NSF, NSMCE2, NT5C3A, NUMA1, NUP155, NUP160, NUP35, NUP54, NUP98, OGDH, OGG1, OLFML3, OMA1, OPLAH, OSBPL10, P2RY14, P4HB, PABPC1, PALM, PAN2, PARK7, PARP14, PARP2, PARP4, PARP8, PARP9, PBRM1, PCDHGA4, PCID2, PCLO, PCM1, PCNA, PCSK1N, PDCD10, PDCD11, PDCD6IP, PDHB, PDIA3, PDIA4, PDS5B, PDZD8, PDZRN3, PERP, PEX1, PFDN5, PFN1, PGAP1, PGK1, PHF12, PHF2, PHF3, PHGDH, PHTF1, PI4KA, PICALM, PIGT, PIGY, PIK3AP1, PIK3CA, PIP4K2C, PITPNA, PJA2, PKM, PKP3, PLCE1, PLCG1, PLCG2, PLK2, PLOD1, PLOD3, PLP1, PLS3, PLSCR4, PNKP, PNP, PNRC1, POC5, POLA1, POLR1H, POLR2A, POLR2B, POP4, POU2AF1, PPA2, PPARD, PPARGC1A, PPIA, PPIE, PPIH, PPM1G, PPP1R7, PPP1R9A, PPP2R1A, PPP2R1B, PPP3CA, PPT2, PRCP, PRDM8, PRDX2, PRDX6, PREB, PREX1, PRKACA, PRKAG1, PRKCD, PRKDC, PRKRA, PRMT7, PROM1, PRPF19, PRPF40A, PRPF6, PRPF8, PRPSAP2, PRRC2C, PRSS41, PSAP, PSMA1, PSMA4, PSMA5, PSMB2, PSMB7, PSMB8, PSMB9, PSMC1, PSMC2, PSMD1, PSMD11, PSMD14, PSMD2, PSMD3, PSMD6, PSMD8, PSME2, PTBP1, PTCD2, PTGS1, PTPN18, PTPN6, PTPRB, PTPRC, PTPRCAP, PUF60, PWP2, PXK, PYGL, PYGM, QTMAN, RAB11FIP1, RAB14, RAB5A, RAB5B, RAB5C, RAB7A, RABAC1, RABEP2, RACK1, RAD23B, RAE1, RALGAPA1, RALGAPB, RANBP2, RANBP9, RASAL2, RASGRP2, RASGRP3, RB1, RBBP4, RBM47, RBM5, RCL1, REEP5, RETREG3, RFC2, RFWD3, RGMA, RGS22, RHOH, RIC8A, RICTOR, RIF1, RINT1, RIOX2, RMND5A, RNASEH2B, RNASEK, RNF103, RNF167, RNF40, RO60, RPA1, RPL10A, RPL11, RPL13, RPL13A, RPL15, RPL23A, RPL27, RPL27A, RPL31, RPL34, RPL38, RPL4, RPL6, RPL7, RPL7A, RPLP0, RPLP1, RPLP2, RPN2, RPS12, RPS13, RPS15, RPS15A, RPS17, RPS19, RPS2, RPS20, RPS21, RPS25, RPS26, RPS3A, RPS4X, RPS5, RPS6, RPS6KA5, RPS7, RPSA, RPTOR, RRBP1, RRM1, RRN3, RRP9, RTCB, RTF2, RTN3, S100A6, S100A8, SAAL1, SACS, SAE1, SALL3, SAP130, SBF1, SBNO1, SBNO2, SCAF8, SCAMP3, SCAP, SCAPER, SCARB2, SCIN, SCN2A, SDC4, SDHD, SDR39U1, SEC24B, SEC24C, SEC24D, SEMA5A, SENP6, SEPTIN9, SERBP1, SERINC3, SERPINB5, SERPING1, SET, SETD2, SETX, SF3A1, SF3B1, SF3B3, SFN, SGF29, SGK3, SGSM2, SH2B3, SH3BGRL, SH3BP1, SH3BP5L, SH3GL2, SHPK, SIN3A, SIN3B, SIPA1L3, SIRT2, SIX5, SLC11A1, SLC12A4, SLC12A6, SLC19A1, SLC1A2, SLC1A3, SLC25A5, SLC26A2, SLC29A1, SLC2A5, SLC35F6, SLC38A10, SLC38A2, SLC43A2, SLCO1C1, SLCO2B1, SMAD4, SMAP1, SMARCA2, SMARCD2, SMC1A, SMC3, SMCHD1, SMCR8, SMG8, SMR3A, SMU1, SNAP91, SNCA, SNCB, SNRNP200, SNRPA1, SNX14, SOD2, SOS1, SP2, SP4, SPECC1, SPEG, SPPL2A, SPRTN, SPTA1, SPTAN1, SPTBN1, SREBF2, SRP14, SRPK1, SRSF3, SSNA1, SSR3, SSRP1, SST, SSU72, ST13, STAG1, STAT1, STAT3, STAT4, STK10, STK11IP, STK24, STMN1, STT3A, STT3B, STX12, STX5, STXBP1, SURF4, SV2A, SYN1, SYN2, SYNE1, SYNGR1, SYNGR3, SYP, TAB2, TAF12, TALDO1, TAP2, TASL, TBC1D14, TBC1D15, TBC1D5, TBC1D8B, TBK1, TBXAS1, TCP1, TCP11L2, TFIP11, TFRC, TGFBI, TGM3, THOC5, THOC7, TIMM13, TIMM50, TKT, TLN1, TLR7, TLR9, TMC6, TMEM131L, TMEM147, TMEM167A, TMEM243, TMEM260, TMEM33, TMEM82, TMOD1, TMPRSS2, TMSB10, TMSB4X, TMX2, TNRC18, TNRC6C, TNS1, TOMM40, TONSL, TOP2B, TPI1, TPPP, TPR, TRAPPC11, TRAPPC12, TRAPPC3, TREM2, TRIM26, TRIM56, TRMT1, TRMT2A, TRRAP, TSLIG3B, TSR1, TTC19, TTC7A, TTF1, TTI1, TTLL4, TUBA4A, TUBAL3, TUBB, TUBB2A, TUBB3, TUBB4A, TUBB4B, TUT7, TVP23B, TXNDC16, TXNDC5, TXNL1, UBA2, UBA52, UBE2J2, UBQLN1, UBR2, UBR4, UBR5, UFL1, UMODL1, UNC119B, UNC45A, UNC50, UPF1, UPF2, UQCRC1, UQCRC2, UQCRFS1, URB1, USF1, USP24, USP30, USP34, USP8, USP9X, VAMP2, VARS1, VAT1, VAV3, VCL, VCP, VGF, VIM, VIRMA, VMA12, VPS13A, VPS13B, VPS13D, VPS16, VPS26A, VPS29, VPS33A, VPS33B, VPS41, VPS51, VTN, VWA5A, WARS1, WASF3, WASHC3, WASHC4, WDFY4, WDPCP, WDR1, WDR36, WDR45, WDR76, WIPI2, WNK1, XPA, XPNPEP1, XPO1, XPO5, XPOT, YAP1, YIF1A, YTHDF1, YWHAE, YWHAG, ZC3H15, ZDHHC20, ZDHHC6, ZFR, ZMYM2, ZMYND11, ZNF22, ZNF24, ZNF292, ZNF746, ZNF787, ZSWIM3, ZSWIM6, ZSWIM8, ZW10, ZXDB

Column: 41593_2026_2427_MOESM6_ESM.xlsx-wt_brain_8-11-Gene
Genes (870): AARS1, ABCD1, ABCG1, ABI3, ABL2, ABLIM1, ACAP1, ACP2, ACSF2, ACSL1, ACTB, ACTR2, ACTR6, ACTR8, ADAM10, ADCK2, ADGRE5, ADGRG5, ADK, AGAP3, AGFG1, AHCTF1, AIMP1, AK6, AKAP13, AKTIP, ALG10B, ALOX5AP, AMPD2, ANAPC2, ANKRD13A, ANKRD13D, ANKRD17, ANKRD44, ANO10, ANP32A, ANP32B, ANP32E, ANXA2, ANXA7, AP1B1, AP1G1, AP2A1, AP2A2, AP2B1, AP3B1, APAF1, APCS, APPBP2, ARHGAP12, ARHGAP24, ARHGAP9, ARHGEF6, ARID2, ARIH1, ARL6IP1, ARMC8, ARPC2, ARRB2, ASH1L, ATG14, ATP13A1, ATP5F1A, ATP5F1B, ATP5F1C, ATP5F1D, ATP5PD, ATP5PF, ATP6V0C, ATP6V1F, ATXN10, B2M, BABAM2, BACH2, BASP1, BAZ1A, BAZ2A, BCAP31, BCAS1, BCCIP, BHLHE41, BIRC6, BLMH, BLTP1, BLTP3B, BOD1L1, BOP1, BPIFB2, BRAT1, BRCA2, BTAF1, C12orf57, C2CD5, CALR, CAMK1D, CAMSAP1, CAPZA1, CARD9, CARMIL2, CASP6, CASP8AP2, CAST, CBY1, CCAR1, CCDC125, CCDC43, CCNA2, CCNL1, CCNT1, CCR7, CCS, CCT3, CD22, CD38, CD74, CDC37, CDKN1B, CDYL2, CELF2, CENPE, CEPT1, CFL1, CHD1L, CHD8, CHD9, CHEK1, CHERP, CHMP4B, CHPF2, CHRAC1, CIAO2B, CIAO3, CIC, CIZ1, CKAP5, CKB, CLINT1, CLIP1, CLTA, CLTB, CLTC, CMTR1, CNFN, CNOT1, CNOT4, CNOT9, COL24A1, COP1, COPA, COPB1, COPE, CORO1A, CORO1C, COX5A, COX6A1, COX7C, COXFA4, CPEB1, CPLX1, CPLX2, CPS1, CROT, CRYBG1, CSF1R, CTDP1, CTNNB1, CTNND1, CTSD, CUL3, CUL9, CXCR2, CXCR4, CYFIP1, CYP4F3, DACH2, DAPL1, DBNDD2, DCAKD, DCLRE1A, DDOST, DDX31, DDX6, DENND2D, DENND4A, DERPC, DGKH, DHX15, DHX9, DMXL1, DNAJB11, DNAJC17, DNAJC3, DNMT1, DOCK10, DOCK2, DOCK8, DPY19L3, DPY19L4, DPYSL2, DRG1, DRG2, DSC3, DSG2, DSP, DTNBP1, DTX2, DUSP4, DYNC1H1, DYNLRB1, ECH1, ECI2, EDEM1, EEF1A1, EEF2, EEPD1, EFR3A, EIF2AK1, EIF2AK4, EIF2B3, EIF3A, EIF3I, EIF3L, EIF5, EIF5A, ELANE, ELAVL1, ELF2, ELF4, ELMOD2, ELP2, EMB, EML1, ENO1, EP400, EPAS1, EPN1, EPN2, ERBIN, ERCC6, ERGIC3, ESYT2, ETFB, ETNK1, EVL, EWSR1, EXD2, EXT2, EYA2, FAAP20, FAM107B, FAM111A, FAM114A1, FAM91A1, FASN, FBXL5, FBXO33, FBXO38, FDFT1, FEM1C, FES, FLII, FMNL1, FN1, FNTA, FNTB, FOXP1, FTSJ1, FXR1, G2E3, GBP5, GCN1, GDE1, GFUS, GLMP, GLUL, GLYR1, GMEB2, GOLGB1, GON4L, GPATCH8, GPCPD1, GPR174, GPR180, GTF2E2, GTF2H4, GTF2H5, GTF3C6, GTPBP1, GTPBP4, H1-1, HAUS1, HAUS3, HBS1L, HCFC1, HEATR3, HECTD1, HELZ, HERC2, HERC6, HERPUD2, HEXIM1, HIF1AN, HIPK1, HIPK2, HIRA, HMGCR, HMOX1, HNRNPA1, HNRNPA2B1, HNRNPA3, HNRNPAB, HNRNPC, HNRNPD, HNRNPK, HNRNPL, HNRNPU, HSD17B11, HSD17B8, HSP90B1, HSPA5, HSPA8, HSPD1, IDE, IFNAR1, IFNGR2, IGF1R, IMPDH2, INF2, ING2, INO80, INPP1, INTS8, IPO11, IPO4, IPO8, IRAK2, IRF2BP2, ITGAL, ITGAM, ITGAX, JAK3, JUND, JUP, KCTD20, KDM2B, KDM7A, KEAP1, KIAA0513, KIF15, KIF16B, KIF2A, KLHL24, KLHL6, KMT2A, KMT2C, KPNB1, KRT1, KRT10, KRT14, KRT17, KRT2, KRT24, KRT5, KRT71, KRT72, KRT76, KRT77, KRT79, KRT8, KRT9, L1CAM, LAIR1, LDHA, LDHB, LIG3, LLGL1, LONP2, LPCAT2, LRATD2, LRCH3, LRCH4, LRIG2, LRPPRC, LRRC32, LSM10, LSM2, LSP1, LYST, MACF1, MADD, MAFB, MAGT1, MALT1, MAN2B1, MAP2K1, MAP4, MAP6, MAPK1, MAPK3, MAPRE1, MARCKS, MARK2, MARS1, MAST4, MAZ, MBP, MCM4, MDH1, MED23, MED27, MERTK, METTL14, METTL16, METTL3, MGAT4A, MGLL, MGRN1, MIA3, MIB1, MLX, MPHOSPH8, MRPL9, MRPS14, MSI2, MSL2, MTA2, MTA3, MTCL2, MTHFR, MTMR1, MTMR6, MTPN, MVB12B, MVD, MYH9, MYL1, MYL11, MYL12B, MYL6, MYLIP, NADK, NAE1, NAPSA, NAV1, NCAPH2, NCF1, NCF2, NCKAP1, NCKAP1L, NCOR1, NCSTN, NDRG1, NDUFA1, NDUFS1, NDUFS5, NELFCD, NFAM1, NFIX, NFKB2, NFKBIA, NGLY1, NIBAN1, NIBAN2, NISCH, NKG7, NLRC3, NLRC5, NMT1, NMUR1, NOC2L, NOC3L, NOD1, NOL11, NOL6, NOM1, NOP56, NOSIP, NOVA1, NPC1, NPLOC4, NPM1, NPRL2, NPRL3, NSD1, NSD3, NSF, NSMCE2, NT5C3A, NUMA1, NUP155, NUP160, NUP35, NUP54, NUP98, OGDH, OGG1, OLFML3, OMA1, OPLAH, OSBPL10, P2RY14, P4HB, PABPC1, PAN2, PARK7, PARP14, PARP2, PARP4, PARP8, PARP9, PBRM1, PCDHGA4, PCID2, PCM1, PCNA, PDCD11, PDCD6IP, PDIA3, PDIA4, PDS5B, PDZD8, PERP, PEX1, PFDN5, PGAP1, PHF12, PHF2, PHF3, PHGDH, PHTF1, PI4KA, PICALM, PIGY, PIK3AP1, PIK3CA, PIP4K2C, PJA2, PKM, PLCE1, PLCG1, PLOD1, PLOD3, PLP1, PLS3, PNKP, PNP, PNRC1, POC5, POLA1, POLR1H, POLR2A, POLR2B, POP4, POU2AF1, PPARD, PPARGC1A, PPIA, PPIH, PPM1G, PPP1R7, PPP1R9A, PPP2R1A, PPP2R1B, PPT2, PRCP, PRDM8, PRDX2, PREB, PREX1, PRKACA, PRKAG1, PRKCD, PRKDC, PRKRA, PRMT7, PRPF19, PRPF6, PRPF8, PRPSAP2, PRRC2C, PRSS41, PSAP, PSMA4, PSMA5, PSMB8, PSMB9, PSMD11, PTBP1, PTCD2, PTGS1, PTPN18, PTPN6, PTPRCAP, PUF60, PWP2, PXK, PYGL, PYGM, QTMAN, RAB11FIP1, RAB14, RAB5A, RAB5B, RAB5C, RABAC1, RAE1, RALGAPB, RANBP2, RANBP9, RASGRP2, RASGRP3, RB1, RBBP4, RBM47, RBM5, RETREG3, RFC2, RFWD3, RGMA, RHOH, RIC8A, RINT1, RMND5A, RNASEH2B, RNASEK, RNF103, RNF167, RNF40, RPA1, RPL13A, RPL15, RPL23A, RPL27, RPL27A, RPL31, RPL4, RPLP1, RPLP2, RPN2, RPS12, RPS15, RPS15A, RPS20, RPS21, RPS26, RPS5, RPS6, RPS6KA5, RPS7, RPSA, RPTOR, RRBP1, RRM1, RRN3, RRP9, RTCB, RTF2, RTN3, S100A6, S100A8, SAAL1, SAE1, SAP130, SBF1, SBNO1, SBNO2, SCAF8, SCAP, SCARB2, SCN2A, SDC4, SDR39U1, SEC24B, SEC24C, SEC24D, SEMA5A, SENP6, SERINC3, SET, SETD2, SF3A1, SF3B1, SF3B3, SGF29, SGK3, SGSM2, SH2B3, SH3BGRL, SH3BP1, SH3BP5L, SIN3A, SIN3B, SIX5, SLC11A1, SLC12A4, SLC12A6, SLC19A1, SLC26A2, SLC29A1, SLC2A5, SLC35F6, SLC38A10, SLC38A2, SLC43A2, SLCO2B1, SMAD4, SMARCA2, SMC1A, SMC3, SMCHD1, SMG8, SMR3A, SNAP91, SNCA, SNCB, SNRNP200, SNX14, SP2, SP4, SPECC1, SPEG, SPTA1, SPTAN1, SPTBN1, SREBF2, SRPK1, SSNA1, SSRP1, SSU72, STAG1, STAT1, STAT3, STAT4, STK10, STK11IP, STK24, STT3A, STT3B, STX12, STX5, SURF4, SYN1, SYNE1, SYNGR1, SYP, TAB2, TAF12, TASL, TBC1D14, TBC1D15, TBC1D5, TBC1D8B, TBK1, TBXAS1, TCP11L2, TFIP11, TFRC, TGFBI, TGM3, THOC5, THOC7, TIMM13, TIMM50, TLN1, TLR7, TLR9, TMC6, TMEM131L, TMEM147, TMEM167A, TMEM243, TMEM260, TMEM33, TMOD1, TMSB4X, TMX2, TNRC18, TNRC6C, TNS1, TONSL, TOP2B, TPI1, TPPP, TPR, TRAPPC11, TRAPPC12, TRAPPC3, TREM2, TRIM26, TRIM56, TRMT1, TRMT2A, TRRAP, TSR1, TTC19, TTF1, TTI1, TTLL4, TUBB, TUBB2A, TUBB3, TUBB4A, TUBB4B, TUT7, TXNDC16, TXNL1, UBA2, UBE2J2, UBR2, UBR4, UBR5, UFL1, UMODL1, UNC119B, UNC45A, UNC50, UPF1, UPF2, UQCRFS1, URB1, USF1, USP24, USP30, USP34, USP9X, VARS1, VAT1, VAV3, VIM, VIRMA, VMA12, VPS13A, VPS13B, VPS13D, VPS16, VPS26A, VPS29, VPS33A, VPS33B, VPS41, VTN, VWA5A, WASF3, WASHC3, WASHC4, WDFY4, WDPCP, WDR36, WDR45, WDR76, WIPI2, WNK1, XPNPEP1, XPO1, XPOT, YIF1A, YTHDF1, YWHAG, ZC3H15, ZDHHC20, ZDHHC6, ZFR, ZMYM2, ZMYND11, ZNF292, ZNF746, ZNF787, ZSWIM6, ZSWIM8, ZW10
